Paper: PMC7195801
Source: Rummagene, which extracts columns of genes from supplementary tables. Genes are given as human symbols even where the study used another organism, and not in the table's order.

Column: 12986_2020_Article_454.nxml--Gene
Caption: liver tissues using an RNA extraction kit (Sangon Biotech Co., Ltd., China; batch number: E9**2**)  Primer sequences used for real-time polymerase chain reactionFXRSHPSREBP1FASNSCD1PPARαCPT1MTTPCYP7A1FGFR4BSEPNTCPKLBFGF15β-ActinLPL
Genes (12): NR1H4, KLB, ABCB11, LPL, SREBF1, SCD, FASN, FGFR4, CYP7A1, SLC10A1, NR0B2, MTTP
